Paper: PMC11357267
Source: Rummagene, which extracts columns of genes from supplementary tables. Genes are given as human symbols even where the study used another organism, and not in the table's order.

Column: pathogens-13-00638.nxml-Table_2-Gene_Name
Genes (9): ACTB ANOS1 CCR7 GAPDH IL16 IL1R2 OASL RAC2 SLCO1C1
